Paper: PMC10121712 (part 5 of 38)
Source: Rummagene, which extracts columns of genes from supplementary tables. Genes are given as human symbols even where the study used another organism, and not in the table's order.

Column: 41467_2023_37437_MOESM13_ESM.xlsx-ab_OPCs_ADADvsCO-Unnamed_0; 41467_2023_37437_MOESM13_ESM.xlsx-ab_OPCs_ADADvsCO-gene
Caption: each cell type. Conversely, TREM2 samples have more overexpressed than underexpressed genes (Supplementary Datasets **10**)  Supplementary Dataset 10
Genes (995): ABCA3 ABHD18 ABHD2 ABRAXAS1 ABT1 ACAD9 ACAN ACBD3 ACMSD ACOT11 ACOT2 ACOX1 ACP2 ACSBG2 ACSM3 ACSM5 ACTR1B ADA2 ADAT2 ADGRE3 AGAP6 AGBL4 AGBL5 AGFG1 AGO4 AIMP2 AIRIM AK8 AKAP17A AKAP8 AKR1A1 ALCAM ALG11 ALG3 ALG8 ALKBH2 ALOX12 ANGEL1 ANGPT2 ANK2 ANKFN1 ANKRD12 ANKRD13D ANKRD35 ANKRD54 ANKS1A ANKS3 AP4M1 APEX1 APOBEC2 AQP11 ARAF ARAP2 ARF5 ARFGEF2 ARHGEF40 ARHGEF7 ARID1B ARID2 ARL10 ARL16 ARL17B ARL4D ARMCX6 ARSD ARSG ASAH2B ASB14 ASB6 ASH2L ASIC2 ASMTL ASTN2 ATAD5 ATF6B ATF7IP ATG10 ATOSA ATP5PB ATP6V0A2 ATP6V0E2 ATP6V1D ATP6V1G1 ATP8B1 ATP8B2 ATRN ATXN3 B3GALNT2 B3GALT5 B4GALT3 B4GALT7 B9D1 BAZ2B BBS4 BBX BCCIP BCL7B BCLAF3 BDH1 BEAN1 BEX3 BICRAL BLTP1 BRAP BRAT1 BUD13 C10orf143 C11orf58 C16orf86 C17orf75 C1orf56 C2orf72 CABLES1 CACNB3 CACNG7 CACNG8 CAMTA1 CASP6 CASP7 CC2D1A CC2D2B CCAR2 CCDC106 CCDC157 CCDC191 CCDC24 CCNH CCNJ CCZ1 CCZ1B CDC123 CDC25B CDC37 CDKN1B CDR2 CEACAM1 CEND1 CEP170 CEP290 CEP68 CEP76 CEP97 CES2 CFAP100 CFAP221 CFAP251 CFAP52 CFAP92 CFTR CHAC2 CHCHD2 CHLSN CHRD CHRNA6 CHTF18 CHUK CIMIP5 CIRBP CKMT1B CKMT2 CLP1 CMTM5 CNBD1 CNBD2 CNGB3 COG1 COL11A2 COL4A3 COL5A2 COL9A2 COL9A3 COPS3 COPS4 COQ4 COQ5 COX15 COX7A2L COXFA4 CPB2 CRAT CRLF1 CRLF3 CRTAP CSNK2A1 CSPG5 CSRNP2 CST3 CTSO CWF19L1 CXorf38 CYB561A3 CYP3A43 CYP3A5 CYP46A1 CYRIB CYSTM1 D2HGDH DCAF15 DCAF16 DCPS DDHD2 DDO DELE1 DENND10 DENND2A DENND4C DENND6B DET1 DGAT1 DGCR2 DGCR8 DGKQ DHFR DHRS11 DHX33 DHX57 DMPK DNAJA3 DNAJC11 DNAJC15 DNAJC17 DNAJC30 DND1 DNM3 DNPH1 DOP1B DPH1 DPH6 DPH7 DRC2 DRC4 DRG1 DSCC1 DST DTWD2 DUOX1 E4F1 EBNA1BP2 EDC3 EDIL3 EFHB EFS EFTUD2 EHD4 EHMT2 EIF2AK1 EIF2B2 EIF2B4 EIF3K EIF4B EIF4EBP1 EIF5AL1 ELOF1 ELP6 EMC3 EMD ENTPD5 ENTR1 ENTREP3 EPHX4 ERCC3 ERI2 ESYT2 ETFBKMT EXOC3 EXOC7 EXOG EXOSC1 F8 F8A1 FADS2 FADS3 FAF2 FAM168A FAM184B FAM216A FAM217A FAM234A FAM32A FANCA FBXL12 FBXL18 FBXO16 FBXO4 FBXO6 FER1L5 FGFR3 FILIP1L FKBP7 FKBP9 FLRT1 FLYWCH1 FLYWCH2 FN1 FNBP4 FNDC4 FRRS1L FSTL4 FUNDC1 FUS FUT9 GAB1 GALNT10 GALNT11 GART GASK1B GBA2 GCAT GFAP GFUS GGT7 GHRL GIPC1 GLB1L2 GLE1 GLMN GLRX5 GNB5 GNPTAB GOLGA1 GOLGA8A GOLGA8B GOT1 GPR107 GPR155 GPR158 GPR161 GPR173 GPR34 GPX4 GREB1 GRK4 GSS GTF2IRD2 GTF2IRD2B GTF3C2 GTPBP2 GTPBP3 GUSB HACD3 HAX1 HBB HDAC6 HDAC9 HDHD5 HEATR3 HEATR4 HECTD1 HECTD3 HELQ HESX1 HEXIM2 HEY1 HGSNAT HLCS HMCES HMGN1 HMGN4 HNRNPA3 HNRNPL HNRNPU HOOK2 HP1BP3 HSF4 HSP90AB1 HTRA2 HTT ICA1L IFT22 IFT38 IFT54 IGSF10 IGSF11 IL7 ILK ING4 INKA2 INSYN2A INTS10 INTS12 IRF2BP2 ISCU ITGB8 ITM2C ITPA JAKMIP2 JARID2 KANK1 KCNJ3 KCNQ1 KDM2B KDM5D KGD4 KHDC1 KIAA0319L KIAA1671 KIAA1958 KIF26B KIF3A KIF3B KIF7 KIFC3 KLHDC10 KLHL23 KLHL42 KRTCAP2 L2HGDH LAMTOR2 LAPTM4A LAS1L LDHD LENG9 LETM2 LETMD1 LGI4 LINS1 LOC102724023 LPCAT3 LRR1 LRRC37A LRRC37A2 LRRC37A3 LRRC57 LRRC75A LRRFIP1 LRTM1 LTBR LUC7L2 LUZP1 LYG2 M6PR MACROH2A2 MAD2L1BP MAK MAN2C1 MANEAL MAP2K1 MAP3K12 MAP4K5 MAPK8IP2 MARCHF1 MARCHF10 MARCHF2 MARCHF9 MASP2 MATCAP1 MBNL1 MBNL2 MCAT MCCC2 MCEE MCFD2 MCM3AP MDC1 MEAK7 MECR METAP1D METRN METTL17 METTL2A MFHAS1 MFN2 MFSD11 MIGA2 MKRN2OS MLXIP MMP17 MMP24 MOGAT1 MOGS MON1B MORN1 MORN4 MPDU1 MPDZ MPPE1 MPV17L2 MRAP MRI1 MRM1 MRNIP MROH1 MRPL27 MRPL32 MRPL33 MRPL45 MRPL54 MRPL57 MRPS18A MRPS21 MRPS25 MRPS7 MRRF MRTO4 MSH2 MSI1 MT-ND4L MTA1 MTCH2 MTCP1 MTERF3 MTFMT MTFR1L MTMR1 MTRF1L MXI1 MYH3 MYO5C NAGPA NAT9 NBPF12 NCAM2 NCBP2 NDEL1 NDRG3 NDST4 NDUFA5 NDUFAF1 NDUFB1 NDUFB3 NDUFB5 NDUFB9 NDUFS3 NDUFS6 NDUFV1 NECAB3 NECAP1 NENF NEU4 NFATC2IP NFKBIL1 NFS1 NIPBL NKIRAS1 NKX2-2 NLGN3 NLRP1 NME3 NME4 NMRAL1 NOL9 NOMO3 NOSTRIN NPEPL1 NPIPB4 NRG4 NRN1 NSUN4 NT5C NT5C3A NT5C3B NUBP1 NUDT22 NUDT5 NUFIP2 NUP160 NUP42 NUP43 NUP54 NXPE1 ODC1 ORC3 ORMDL1 OS9 OSBP OSBPL10 OSGEP OVOL2 OXSM P2RX6 P2RY14 P4HTM PAAF1 PABPN1 PACSIN2 PARP14 PARP2 PBLD PCSK7 PCYOX1L PDC PDCD2 PDCD2L PDS5B PDXDC1 PDZD9 PEX11B PEX11G PFDN1 PFKFB4 PGAP2 PGAP6 PGCKA1 PHACTR1 PHACTR4 PHC1 PHF19 PHF3 PHF7 PHKG1 PI4K2B PIAS4 PIERCE2 PIGB PIGG PIGH PIGL PIGZ PIH1D1 PILRB PINX1 PIP5K1A PISD PKP4 PLCG2 PLD2 PLEKHJ1 PLPP5 PLPP7 PM20D1 PMM1 PNISR PNMA3 PNN POLE2 POLM POLR1C POM121C POMZP3 PPARGC1B PPFIA1 PPIL2 PPIL3 PPP1R13B PPP1R35 PPRC1 PRB2 PRELP PRKACB PRKAG1 PRKRIP1 PRPF4 PRPF40B PRR3 PRRT3 PRSS48 PSG9 PSMA3 PSMA5 PSMC1 PSMD5 PTGES2 PTOV1 PTPN13 PTPN18 PTRH1 PZP QKI QRICH1 QTRT1 QTRT2 RAB5IF RAB6A RABEPK RABL2B RANGAP1 RAP1GAP RAPGEFL1 RASGEF1B RASGEF1C RBKS RBM3 RBM4 RBM6 RDH11 RDH13 REL RFLNA RFX3 RFX8 RHBDF1 RHBDL2 RHOT2 RHPN2 RIC3 RINT1 RMND1 RNF111 RNF112 RNF14 RNF170 RNF212B RNF214 RNPS1 RPA3 RPAIN RPGR RPL3 RPL37A RPL7L1 RPS18 RPS26 RPS6KL1 RPUSD4 RRAS2 RRP9 RSAD2 RTCA RUSF1 RWDD1 RXYLT1 RYBP SAMD10 SAP130 SAP30BP SAPCD2 SARM1 SART3 SCAMP4 SCARF1 SCART1 SCNM1 SDHB SEC11A SEC24A SEC24C SECISBP2 SELENOO SEM1 SEPTIN1 SETD6 SFXN2 SFXN4 SGF29 SHF SHFL SIDT2 SIN3B SKIDA1 SLC15A4 SLC23A2 SLC25A15 SLC25A25 SLC25A33 SLC25A44 SLC26A3 SLC26A5 SLC30A5 SLC35A2 SLC35D4 SLC37A3 SLC37A4 SLC38A2 SLC39A7 SLC3A1 SLC5A9 SLC7A6 SLC9A1 SLC9A3 SLC9A5 SLC9A9 SLC9B1 SLCO5A1 SLX4 SMARCD2 SMIM3 SNF8 SNRNP200 SNRPC SNRPD1 SNX21 SNX32 SNX8 SOX11 SPACA9 SPATA21 SPCS1 SPDYE16 SPDYE2 SPDYE3 SPDYE5 SPECC1 SPG21 SPG7 SPHKAP SPIN2B SPINT2 SPPL2B SPRTN SPRY4 SPSB2 SPSB3 SPSB4 SRA1 SRPX2 SRRT SRSF12 SSR2 ST6GALNAC4 STAG3 STEEP1 STK32C STK35 STRADB STRIP1 STT3A STX19 SUCLA2 SUGP2 SULT1A1 SULT1A2 SUPT6H SUPV3L1 SYCE1 SYT2 TAF15 TAF1C TAF5 TAF5L TARBP1 TBC1D5 TBC1D7 TBL1XR1 TCF12 TCF24 TCF4 TCF7 TCP11L1 TECPR1 TEDC1 TEKT1 TFCP2 TFRC THEM6 THRA THSD1 TIAM2 TIGD7 TIMCC TIMM17A TIMM8B TIMP3 TLCD3A TLCD5 TMEM126A TMEM134 TMEM138 TMEM145 TMEM14A TMEM175 TMEM176A TMEM179B TMEM185A TMEM208 TMEM231 TMEM259 TMEM266 TMEM268 TMEM41A TMEM67 TMEM8B TMEM94 TMEM9B TMPRSS9 TMUB2 TNRC6A TOGARAM2 TOM1L1 TOP3A TOR1B TOR2A TOR3A TP53I3 TPCN1 TPP1 TRAPPC13 TRIB2 TRIM62 TRIM9 TRIP4 TRMT10B TRMT61B TRMU TRNT1 TSBP1 TSC2 TSEN54 TSLIG3C TTI1 TTLL4 TTLL6 TTYH1 TUBGCP4 TVP23B TXNDC15 TXNRD3 TYW1 UBA7 UBE2O UBE2Q2 UBIAD1 UBN1 UBP1 UBXN8 UGDH UPF3A UPF3B UROD USF1 USHBP1 USO1 USP4 USP43 USP47 USP50 UTP6 VASH1 VDAC3 VOPP1 VPS13C VPS18 VPS28 VPS29 VPS52 VPS9D1 VSIG10 VSNL1 VWC2L WDR12 WDR46 WDR88 WDR90 WDR93 WIF1 WNT3 WSCD1 WTIP XRCC6 XRN1 XYLT2 ZBTB21 ZBTB48 ZBTB8A ZC2HC1C ZCCHC10 ZCCHC18 ZFAND5 ZFHX3 ZFP14 ZFP90 ZFYVE9 ZIK1 ZKSCAN3 ZMIZ2 ZNF211 ZNF213 ZNF256 ZNF26 ZNF276 ZNF282 ZNF30 ZNF365 ZNF396 ZNF426 ZNF428 ZNF487 ZNF496 ZNF513 ZNF530 ZNF540 ZNF552 ZNF554 ZNF565 ZNF578 ZNF584 ZNF598 ZNF638 ZNF641 ZNF658 ZNF682 ZNF699 ZNF7 ZNF706 ZNF707 ZNF749 ZNF77 ZNF786 ZNF789 ZNF814 ZNF821 ZPBP ZSCAN1 ZSCAN5A ZSWIM4 ZZEF1

Column: 41467_2023_37437_MOESM13_ESM.xlsx-ad_OPCs_APOE-Unnamed_0; 41467_2023_37437_MOESM13_ESM.xlsx-ad_OPCs_APOE-gene
Caption: each cell type. Conversely, TREM2 samples have more overexpressed than underexpressed genes (Supplementary Datasets **10**)  Supplementary Dataset 10
Genes (407): ABHD17A ACTG1 ADAMTS1 ADAMTS9 ADGRA1 AEBP2 AEN AKR7A2 ALG1 ALKBH7 AMZ1 ANKRD49 ANXA5 AP1S2 AP2S1 APEH APH1A APOO APP ARF1 ARFGAP2 ARHGDIA ARL4C ARPC5L ATMIN ATN1 ATOX1 ATP5IF1 ATP5MC2 ATP5MJ ATP6V1F B3GNT7 B4GALT3 BAX BAZ2B BCAP29 BCAP31 BCAS2 BCAS3 BCAT1 BCL7B BEX5 BGN BIRC6 BNIP2 BRD3OS BRK1 BSG C19orf53 C1GALT1C1 C1orf122 C1orf35 C3orf70 CALU CANT1 CAP1 CBLL1 CBX3 CCDC191 CCDC85B CCDC97 CCNB1IP1 CCND1 CCND2 CCND3 CDC42SE1 CEBPB CEND1 CERS5 CFL1 CHCHD1 CHCHD10 CHMP7 CISD1 CISD2 CLTB CMTM6 CNOT11 CNTN1 CNTNAP2 COASY COL15A1 COMMD6 COMMD9 COPE COPS3 COQ10B COX5B COX7C CRELD2 CRISPLD2 CTC1 CTDP1 CTHRC1 CTU1 CXADR CYCS DBI DDR1 DDT DDX39A DERL2 DIPK1B DNAJB11 DNAJC8 DPM2 DPY19L1 DRAP1 DYNLRB1 ECHS1 EI24 EID2 EIF4A1 EIF4H EIF5A ELL2 ENOPH1 EOGT EPC2 ETNK2 F12 F8A1 FABP5 FAHD1 FAM174C FAM221A FAM32A FAM50B FCGRT FEM1C FIS1 FJX1 FLOT1 FMNL2 FMNL3 FNDC4 FNIP2 FRS3 G6PC3 GADD45GIP1 GALNT7 GAPDH GHITM GLCE GLRX5 GNAI2 GNB2 GOLGA5 GOLGA7 GPAA1 GPM6A GPX4 GSG1L GSTK1 H2AX HARS1 HIF3A HNRNPA0 HNRNPH2 HSD17B10 HYAL2 IER5L IK IL1RAP INTS15 ISCA2 ISG15 ITGA4 ITPA JOSD2 JPT1 JTB JUN KANK4 KBTBD6 KCNIP4 KCTD8 KDELR1 KIF1B KIRREL1 KLHL4 KPNA2 KXD1 LAMTOR4 LAPTM4B LIPE LRATD1 LRFN4 LRRC8B LSM10 LSM12 LSM2 LSM4 LSM7 LUZP2 LYRM4 LYST LZTS2 MAD2L2 MAGEF1 MAP2K2 MAPRE3 MCRIP1 MFAP3 MICOS13 MIEN1 MMP16 MOB4 MORF4L1 MPC2 MPDU1 MRPL47 MRPS34 MRPS7 MSI2 MYG1 MYRIP NALF2 NCAPH2 NCBP2AS2 NDUFA6 NDUFA8 NDUFAF3 NDUFB10 NDUFS6 NECTIN1 NHERF1 NIP7 NLRP1 NME9 NOLC1 NT5C3B NT5DC2 NTMT1 NUDT22 OLA1 OXLD1 PAFAH1B3 PARK7 PCDH11X PCDH17 PDAP1 PDK2 PDPN PDZD2 PEG10 PEX11B PFKL PFN1 PGAP4 PGLS PHPT1 PI4KB PIGV PIN1 PKN1 PLAA PLLP PLPP5 PMP2 PNPLA6 PNRC2 POLR2J POLR2K POMGNT2 POP4 POP7 PPM1B PPP1CA PPP4C PPP6C PRAF2 PRDX5 PREB PRKAA1 PRMT6 PRRX1 PSMA4 PTMA PTPRZ1 RAB3C RAD23A RAP1A RBP1 RELL1 RERE RFK RHBDD2 RHBDD3 RHOB RHOC RNF167 RNF180 RPL10A RPL23 RPL32 RPL4 RPL5 RPL7A RPS14 RPS15 RPS15A RPS2 RPS6 RPS6KL1 RPS9 RTL8C RTN4RL2 RUBCNL S100A13 SAE1 SALL1 SBDS SCAF1 SCAMP3 SCAND1 SCN7A SDHAF1 SEC11A SELENOM SELENOV SEMA5A SERF2 SERPINB8 SF3B5 SH3BGRL3 SHISA9 SIRT2 SIRT6 SLC25A18 SLC25A6 SLC35A4 SLC39A1 SMARCD1 SMG7 SMIM29 SMOC1 SNRPD2 SNU13 SON SOX6 SPNS1 SSBP4 SSR3 SSRP1 STUB1 SYNE1 SZRD1 TBC1D7 TCEAL5 TFDP2 THAP12 TIMM13 TIMP1 TLCD1 TMA16 TMBIM6 TMEM108 TMEM138 TMEM177 TMEM222 TMEM237 TMEM54 TOR2A TP53 TPI1 TRAPPC3 TRAPPC4 TRIAP1 TRIM35 TRIM44 TRIM47 TRMT112 TSHZ2 TUBA1A TUBB TUBB2A TUBB2B TUBB4B TXNDC12 U2AF2 UBE2M UBXN1 UCK1 UHRF2 UQCC2 UQCC4 UQCRQ UTP3 VAMP5 VBP1 VCP VPS25 VPS28 VPS51 VWA1 WWOX XRCC6 ZEB1 ZEB2 ZFAND2A ZHX2 ZNF154 ZNF280C ZNF469 ZSWIM6 ZW10

Column: 41467_2023_37437_MOESM35_ESM.xlsx-Fig1c-Unnamed_3
Genes (70): ABCG2 ANLN APOLD1 AQP4 ATP1B2 B3GNT5 C3 C3AR1 CCL4 CD53 CD74 CLDND1 CLEC7A CLU CNDP1 CNP CPE CX3CR1 DCN EDNRB ENPP2 ERMN ETNPPL F3 FN1 GABRA1 GABRB2 GAD1 GJA1 GPR183 HAVCR2 HLA-DRA LCP1 LHFPL2 MBP MOBP MSR1 NET1 OLR1 PCLO PDGFRA PIP4K2A PLEK PLP1 QDPR RGS5 RTN1 RYR3 SCD SCG2 SCN2A SLAIN1 SLC1A2 SLC24A2 SLC44A1 SLC4A4 SLCO1C1 SNAP25 STMN2 SYNPR SYT1 TF TM4SF1 TMEM144 TNR TTLL7 TULP4 UCHL1 UGT8 VSNL1

Column: 41467_2023_37437_MOESM35_ESM.xlsx-Fig2b-Fig_2b
Genes (90): ARSD ARSG ATP8B1 BAG3 BEAN1 C16orf89 CALM2 CCDC192 CFAP221 CHURC1 CKS2 CRLF1 DNAJC27 DRD4 DTNB EPHA3 EVA1C FAM153A FAM43A FAM81A FLNA FNBP4 G0S2 GABRG3 GOLGA8A H1-4 H3C6 HSPA1L HSPB1 HSPE1 IFT25 IFT38 INSIG1 INSYN2B IQUB KCNJ14 KLF15 MAK MYH11 MYL11 MYRFL NFX1 NIBAN2 NPEPL1 NR2C1 OVOL2 P2RX6 P4HA2 PFKFB1 PHF7 PI16 PKD2 PLCG2 PNLDC1 PNMA3 PRIMA1 PSMD10 PTGER4 PTPRG RASGEF1B RBFOX1 RBMS2 RNF6 RPL18 RPL3 RPRD2 RSAD2 SH3BGR SH3RF2 SLC12A8 SLC26A3 SLC51A SMYD1 SNED1 SP140 SPINT2 SPR SPTBN5 STAG3 STPG4 SUMF2 SYT12 SYT2 TCF7 TES TMEM143 TRAM1L1 YBEY ZCCHC12 ZNF77

Column: 41467_2023_37437_MOESM35_ESM.xlsx-Fig4b-Fig_4b; 41467_2023_37437_MOESM35_ESM.xlsx-SupFig8-SupFig_8
Genes (13): ABCA1 BIN1 C5AR1 CD68 CD83 CX3CR1 GPNMB MED12L P2RY13 RELB SELPLG TMEM119 TNFAIP3

Column: 41467_2023_37437_MOESM35_ESM.xlsx-Fig6a-Fig_6a; 41467_2023_37437_MOESM35_ESM.xlsx-SupFig14-SupFig_14
Genes (74): ABCA7 ACP2 ADAM10 ADAMTS1 AGFG2 APH1B APOE APP B4GALT3 BIN1 C1QTNF4 CASS4 CCDC6 CD2AP CD33 CD55 CELF1 CLU CNN2 CR1 DCAF7 ECHDC3 EED EPHA1 EPHB4 FAM131B FCER1G FERMT2 GAL3ST4 GPSM3 HLA-DPA1 HLA-DQA1 HLA-DRA HLA-DRB1 HLA-DRB5 HS3ST1 IKZF1 INPP5D IQCK KAT8 LIPC MAF MS4A4A MS4A6A MTCH2 NCK2 NDUFS3 NUP160 PICALM PILRA PLCG2 PRSS36 PSMB8 PSMB9 PSMC3 PSMC5 PTK2B RIN3 SCIMP SLC24A4 SORL1 SPI1 SPPL2A STYX TMEM163 TRAPPC14 TREM2 TSPAN14 USP6NL WDR18 WWOX YOD1 ZKSCAN1 ZYX

Column: 41467_2023_37437_MOESM35_ESM.xlsx-Fig6a-Unnamed_5
Genes (23): ABCA7 ACE ADAM10 ADAMTS4 APH1B BIN1 CASS4 CCDC6 CD33 ECHDC3 EPHA1 FERMT2 IKZF1 INPP5D MS4A4A NCK2 PICALM PLCG2 SCIMP SORL1 SPI1 TSPAN14 VKORC1

Column: 41467_2023_37437_MOESM35_ESM.xlsx-SupFig3-SupFig_3
Genes (1598): ABCA12 ABCA9 ABCC11 ABCC3 ABHD11 ABHD13 ABHD3 ABRAXAS1 ACAN ACAP1 ACMSD ACOT2 ACP2 ACSBG2 ACSM3 ACSM5 ACTN1 ADA2 ADAMTS12 ADAMTS14 ADAMTS16 ADAMTS17 ADAMTS18 ADAMTS19 ADAMTS2 ADARB1 ADCY10 ADCY7 ADCYAP1 ADGB ADGRA2 ADGRE3 ADGRE5 ADHFE1 ADRA2A ADRA2C AEBP1 AEBP2 AEN AGAP3 AGGF1 AGT AHI1 AHNAK AHNAK2 AHSA1 AJAP1 AJM1 AK8 AKAP11 AKR1B1 AKR7A3 ALCAM ALDH1A2 ALDH1L1 ALG11 ALKBH2 ALOX12 ALS2CL AMDHD2 AMER2 AMZ1 ANGPT2 ANKDD1B ANKEF1 ANKFN1 ANKMY1 ANKMY2 ANKRD18A ANKRD2 ANKRD37 ANKRD65 ANKRD7 ANKS3 ANLN ANO6 APOBEC2 APOL2 APOOL AR ARAP3 AREL1 ARGLU1 ARHGAP10 ARHGAP21 ARHGAP28 ARHGAP4 ARHGAP5 ARID3B ARID5A ARK2C ARL16 ARL17B ARL4A ARL4D ARL5C ARL9 ARPP19 ARRDC1 ARSD ARSG ASAH2B ASB14 ASB16 ASB4 ASIC4 ATAD3C ATAD5 ATF3 ATF6 ATOH8 ATOSA ATP10A ATP11C ATP5F1E ATP6V0D1 ATP6V1G2 ATP8B1 ATPSCKMT AZU1 B3GALT2 B3GALT9 B3GAT2 B4GALNT3 B9D1 BACE2 BAD BAG2 BAG3 BAIAP2 BBLN BBOF1 BBS10 BCAS3 BCL2L11 BCL2L14 BCL2L2 BCL6 BCO1 BCO2 BDH1 BDNF BEAN1 BEST3 BICRAL BIRC3 BLTP1 BLTP3A BMI1 BMP8A BMPR1B BMPR2 BNIP3L BOK BRAF BROX BSG BTG2 BTN3A3 BUD31 C10orf143 C12orf42 C13orf46 C14orf132 C16orf86 C16orf89 C16orf95 C17orf100 C17orf67 C19orf18 C1QTNF7 C1RL C1orf105 C1orf21 C1orf56 C2CD2 C2orf69 C4orf46 C8orf88 C9orf153 CABCOCO1 CABLES1 CACNA1E CACNA1I CACYBP CALCOCO2 CALM2 CALN1 CAMK2D CAP2 CAPS CARNS1 CASP7 CASS4 CASTOR1 CATSPER2 CATSPERZ CAV1 CAV2 CBFA2T2 CBR3 CBS CBY3 CC2D2B CCDC110 CCDC117 CCDC121 CCDC13 CCDC157 CCDC163 CCDC170 CCDC175 CCDC192 CCDC196 CCDC24 CCDC30 CCDC59 CCDC62 CCDC81 CCN2 CCN5 CCNA2 CCNB3 CCNG2 CCP110 CCPG1 CCR10 CCT3 CCT4 CCT5 CCT6B CCT8 CCZ1B CD22 CD44 CD58 CD81 CD9 CD96 CDC14A CDC14B CDC42EP4 CDCP1 CDH20 CDH23 CDH4 CDHR3 CDK2AP2 CDKL1 CDKN1B CDKN2AIP CDNF CEACAM1 CEBPB CEBPD CELSR2 CENATAC CEP126 CEP290 CERS6 CES4A CES5A CFAP100 CFAP161 CFAP221 CFAP251 CFAP298 CFAP52 CFAP74 CFAP92 CFTR CGAS CGGBP1 CHAC2 CHADL CHAF1A CHD3 CHGB CHI3L1 CHIT1 CHORDC1 CHRDL1 CHRFAM7A CHRNA5 CHRNA6 CHST1 CHST15 CHST2 CHURC1 CIMIP5 CIP2A CIRBP CKMT1B CKS2 CLC CLDN12 CLDN14 CLDN15 CLDN4 CLDN9 CLEC12A CLEC2L CLIC5 CLTCL1 CLUL1 CLVS1 CMYA5 CNBD1 CNBD2 CNMD CNN2 CNN3 CNPY4 CNTN1 CNTN6 CNTNAP3 COL18A1 COL20A1 COL21A1 COL25A1 COL27A1 COL5A2 COL8A1 COQ4 CORIN CPB2 CPHXL CPLX3 CPNE6 CPXM2 CRELD1 CRLF1 CRLF3 CRYAB CRYL1 CRYZ CSF1 CSF2RA CSF3R CSPG5 CSRNP1 CTDSP1 CTDSP2 CTNNA2 CTR9 CTSK CTSO CUZD1 CXCL13 CXCL14 CXXC4 CYFIP2 CYP19A1 CYP27A1 CYP2E1 CYP2S1 CYP39A1 CYP3A43 CYP3A5 DACH1 DAXX DBF4 DCAF1 DCAF4L1 DCHS2 DCK DCLK1 DCN DCT DDB2 DDN DDX4 DDX60 DEDD2 DEGS2 DEK DEPDC1B DEPTOR DGAT2 DGKD DGKE DGKH DHDDS DHFR DHRS11 DHTKD1 DHX33 DHX57 DIPK1C DIRAS3 DMGDH DMRTC1B DNAAF1 DNAAF11 DNAH11 DNAH17 DNAH8 DNAI2 DNAJA1 DNAJA4 DNAJB1 DNAJB11 DNAJB12 DNAJB13 DNAJB2 DNAJB6 DNAJC27 DNAJC28 DNASE1L1 DND1 DNM1L DNM3 DOC2A DOCK2 DOCK9 DOK6 DOK7 DONSON DPF1 DPH1 DPH6 DPP4 DRC1 DRC2 DRC4 DRD4 DSCC1 DSN1 DST DTNB DTWD2 DUOX1 DUS2 DUSP10 DUSP4 DYNLT5 DYRK3 EBP EDDM13 EEPD1 EFCAB7 EFHB EFNB3 EFR3B EGF EGFR EHD1 EIF3G EIF5A ELAVL4 ELL2 ELMO2 ELOVL5 EMID1 ENDOU ENHO ENO4 ENOSF1 ENTPD1 ENTPD5 EPHA3 EPHA5 EPX ERCC3 ERICH6 ERVMER34-1 ESF1 ESR1 ESRRB ETFA ETS1 ETV5 EVA1C EVI2A EXD3 EXOC8 EYA4 F11R F8A1 FAAH FAAP100 FADS1 FADS2 FAF1 FAM107A FAM107B FAM151B FAM153A FAM177B FAM186A FAM20A FAM20C FAM217A FAM222A FAM234A FAM43A FAM76A FAM81A FAP FAT1 FBXL8 FBXO31 FBXO5 FBXO6 FBXW12 FCHSD1 FEM1C FERMT3 FFAR4 FGF13 FGF17 FGF7 FGFR1 FGFR3 FHDC1 FILIP1 FILIP1L FIRRM FKBP4 FKBP5 FLNA FLT1 FLYWCH2 FNBP4 FOCAD FOSL2 FOXO1 FOXP4 FRMD6 FSIP2 FSTL5 FUT2 FUT9 FXR1 FXR2 FZD9 G0S2 GABARAP GABARAPL2 GABRA4 GABRA5 GABRD GABRG3 GABRR1 GAD1 GADD45B GAL3ST2 GALNT12 GALNT17 GAPVD1 GAS2L3 GASK1B GATD3 GBP2 GCKR GCNA GDPD5 GEMIN8 GFAP GFUS GHRL GIMAP7 GIPC1 GIPC2 GJB6 GKAP1 GLB1L2 GLIPR1L1 GLUD2 GNB3 GNG5 GNGT1 GOLGA8A GOLGA8B GOLT1B GPATCH8 GPD1 GPR108 GPR12 GPR146 GPR27 GPR34 GPR85 GPR87 GPRIN1 GRAMD1C GRAPL GRB10 GREB1L GRIA2 GRIA4 GRID2IP GRIK4 GRIN2A GRIN2C GRINA GRK4 GTF2IRD2B GXYLT2 GYG2 GYS2 H1-10 H1-4 H2AC20 H2AC6 H2AZ2 H2BC11 H3C6 H4C3 H4C5 H4C8 HBB HCN3 HCN4 HCRTR2 HDAC8 HDGFL3 HEATR5B HELZ2 HERC1 HESX1 HEY1 HFE HGSNAT HHAT HIF3A HIVEP2 HLA-DMA HMBS HMG20B HMGA2 HMGB3 HMGN4 HNRNPL HP1BP3 HPCAL4 HPR HRH3 HRH4 HS3ST3A1 HS3ST5 HSD17B1 HSD17B14 HSP90AA1 HSP90AB1 HSPA13 HSPA1A HSPA1B HSPA1L HSPA4 HSPA4L HSPA8 HSPB1 HSPD1 HSPE1 HSPE1-MOB4 HSPH1 HTR2C HTR3B HTR4 ICA1 ID1 IDNK IFIT5 IFT22 IFT25 IFT38 IGDCC3 IGF1 IGF2BP3 IGFL4 IGSF1 IGSF10 IGSF21 IGSF3 IL10RB IL15 IL16 IL17RB IL20RA IL27RA IL6R IL7 IMPG1 IMPG2 INAFM1 INF2 INHA INHBA INKA2 INPP5A INSIG1 INSYN2B IQANK1 IQCJ-SCHIP1 IQCK IQCM IQUB IRF2BP2 IRS1 ITGA10 ITGA5 ITGA9 ITGB8 ITPKB IZUMO4 JDP2 JMJD6 JOSD2 JUN KATNAL2 KBTBD4 KCNA2 KCNE2 KCNH6 KCNJ11 KCNJ14 KCNJ2 KCNJ3 KCNJ9 KCNQ1 KCTD12 KHDC1 KIF1A KIF9 KIFC3 KLF15 KLF8 KLHDC4 KLHL17 KLHL27 KLRD1 KRTCAP2 L2HGDH LACC1 LAMB1 LAMB2 LAMTOR1 LBR LCN12 LCORL LCP1 LDAF1 LDLRAP1 LEKR1 LENG9 LEPR LFNG LGALS1 LGALS3 LGI4 LGR5 LIFR LIMA1 LIN7A LIN7C LIPE LITAF LMOD1 LOC102724023 LONRF3 LPL LRCH3 LRIG1 LRP2 LRP5 LRRC17 LRRC39 LRRC61 LRRC7 LRRIQ4 LRTM1 LSMEM1 LST1 LTBR LTC4S LURAP1 LUZP1 LUZP2 LVRN LYG2 LYLDT1 LYPD1 LYPLA1 LZTS3 MAB21L3 MACROD1 MAEL MAK MAMDC4 MAP1A MAP1LC3B2 MAP1S MAP3K19 MAP3K6 MAPK13 MAPK8IP1 MAPK8IP2 MASP2 MAZ MBOAT7 MCF2L2 MCL1 MDGA1 MDH1B MEP1B MESP1 METTL18 METTL21A METTL24 METTL27 MFAP3L MFSD2A MGAT1 MGME1 MIB1 MICB MINDY1 MKNK2 MKRN2OS MLIP MMP15 MMP24 MMP28 MN1 MNDA MOB2 MOCS2 MORN3 MOV10L1 MPPED2 MPV17L2 MRFAP1L1 MRGPRF MRO MROH1 MROH6 MROH8 MRPL57 MRPS6 MS4A13 MSH4 MSI2 MT-ATP8 MT-ND2 MT-ND3 MT-ND4 MT-ND4L MT1M MT3 MTCP1 MTFMT MTHFD2 MTUS1 MUSK MYH11 MYH15 MYH7B MYL11 MYL5 MYO5C MYO7A MYOM1 MYOT MYRFL MZF1 NAA16 NAALADL2 NAB2 NACA2 NACAD NACC2 NAIP NALF2 NANOG NBL1 NBPF11 NBPF12 NCALD NCAM2 NCDN NDNF NDST4 NDUFAF2 NEK10 NEK8 NES NEU4 NEXMIF NFATC1 NFATC2IP NFIA NFS1 NFX1 NGB NHERF1 NIBAN2 NINL NIPSNAP2 NKAIN1 NKAPL NKD1 NLRC5 NLRP7 NMNAT1 NOL7 NOMO3 NOP2 NOS1 NOSTRIN NOTUM NOXA1 NPEPL1 NPIPB11 NPIPB4 NPNT NPTX2 NQO1 NR2C1 NR4A3 NRG4 NRIP3 NRN1 NRXN2 NRXN3 NTNG1 NUDT11 NUDT17 NUFIP2 NUP85 NVL NXPE1 ODC1 OGFRL1 OIP5 OLFML2B OPALIN OPN4 OPRK1 OR7C1 ORC6 OSCP1 OSGEP OSMR OVCH1 OVOL2 P2RX6 P2RY14 P3H2 P4HA2 P4HTM PAAF1 PACSIN1 PAFAH1B3 PAMR1 PAPOLA PAQR6 PAQR7 PARPBP PARVB PCBD1 PCBD2 PCDHB11 PCDHB12 PCDHB14 PCDHB2 PCED1B PCSK1N PCSK5 PCSK7 PCYOX1L PDC PDE10A PDE4DIP PDGFD PDGFRB PDK1 PDLIM7 PDPN PDPR PDZD2 PDZD4 PDZD9 PEA15 PEBP4 PECAM1 PEG10 PELP1 PEX11G PFKFB1 PFKFB3 PFKP PGAM5 PGCKA1 PHACTR3 PHF2 PHF3 PHF7 PHKG1 PI15 PI16 PI4KA PIERCE2 PIEZO2 PIGL PIGU PIGZ PIK3CD PINX1 PIP5K1A PIP5K1C PIPOX PISD PKD1L3 PKD2 PKDCC PKIB PLAT PLCE1 PLCG2 PLEKHB1 PLIN2 PLIN3 PLOD1 PLOD3 PLPP4 PLPP7 PLPPR2 PLXNA1 PLXNB3 PLXNC1 PM20D1 PMEPA1 PMFBP1 PMS2 PNLDC1 PNMA3 PNMA8A PNPLA3 PNPLA5 PNRC1 POLE2 POLN POLR1G POLR2F POM121C PON1 PPARG PPFIBP2 PPID PPP1R14C PPP1R15A PPP1R15B PPP1R1A PPP1R3B PPP1R9B PPP6R2 PRB2 PRDM11 PRDM16 PRDM5 PRDM6 PRDX6 PRELP PRIM2 PRIMA1 PRKAR2B PRKCQ PRKD1 PRKN PRKRIP1 PRKX PRLR PROCR PRPS1 PRR22 PRRG1 PRRT1 PRSS48 PRUNE1 PSD2 PSG9 PSIP1 PSMC1 PSMC3IP PSMD10 PSME1 PSORS1C2 PTAFR PTGDS PTGER4 PTGES3 PTH1R PTMS PTOV1 PTPA PTPN13 PTPN7 PTPRB PTPRG PTRH1 PURB PVR PXK PXN PYCR3 PYGO1 PZP QRICH2 QTRT1 QTRT2 RAB23 RAB3IP RAB6B RABEPK RAD54L RAD54L2 RANGAP1 RAPGEF4 RASD1 RASGEF1A RASGEF1B RASGRF2 RASL10A RAVER2 RBFOX1 RBFOX2 RBKS RBM3 RBM4 RBM41 RBM42 RBM43 RBM6 RBMS2 RCAN3 RCOR3 RDH11 RECQL4 RELA RELB RELN REP15 RETREG1 RFLNA RFT1 RFX8 RGCC RGMB RGN RGPD8 RGS22 RGS4 RGS9 RHBDD2 RHBDF2 RHBDL2 RHCE RIF1 RIMS3 RIN1 RIN3 RIPOR3 RMND5A RNF125 RNF152 RNF212B RNF5 RNF6 RNFT2 RNMT RNPEP ROM1 ROMO1 RPGR RPL13 RPL18 RPL18A RPL27 RPL27A RPL3 RPL31 RPL32 RPL34 RPL35 RPL37A RPL38 RPLP1 RPP25 RPRD2 RPRM RPS13 RPS18 RPS19 RPS2 RPS27 RPS5 RRP9 RSAD2 RSPH14 RSPO3 RSPO4 RTF1 RYBP S1PR3 SALL3 SAMD1 SAMD10 SAMD13 SAPCD2 SARM1 SASH1 SATL1 SAXO1 SBDS SBK1 SCARB2 SCARF1 SCART1 SCIMP SCN11A SDHC SELENOW SEM1 SEMA3F SEMA4A SEMA4B SEMA7A SERPINB9 SERPINE3 SERPINF2 SERPINH1 SESN2 SFI1 SFXN2 SGCZ SGO1 SH2B1 SH2D6 SH3BGR SH3BGRL3 SH3RF2 SHC3 SHISA4 SHISA6 SHLD2 SIM2 SIX4 SLA SLC10A1 SLC11A2 SLC12A1 SLC12A8 SLC13A3 SLC14A2 SLC16A4 SLC16A6 SLC17A9 SLC24A1 SLC24A2 SLC25A15 SLC25A37 SLC25A45 SLC26A3 SLC26A5 SLC26A7 SLC27A1 SLC27A6 SLC2A5 SLC2A9 SLC32A1 SLC35D2 SLC35D4 SLC35F4 SLC35G2 SLC41A1 SLC47A1 SLC47A2 SLC4A9 SLC51A SLC5A9 SLC6A12 SLC6A16 SLC6A20 SLC6A6 SLC6A8 SLC71A1 SLC7A1 SLC7A11 SLC7A5 SLC7A6 SLC9A2 SLC9B1 SLFNL1 SLITRK4 SMAD1 SMCO4 SMIM10L2B SMIM35 SMN1 SMN2 SMTN SMYD1 SNED1 SNN SNRNP48 SNTB1 SNX22 SNX3 SNX31 SNX4 SOCS4 SOHLH1 SOWAHA SOX12 SOX13 SOX30 SOX6 SP140 SPAG1 SPAG8 SPATA1 SPATA21 SPATA31H1 SPDYE16 SPDYE2 SPDYE21 SPDYE3 SPDYE5 SPECC1L SPESP1 SPHKAP SPINDOC SPINK9 SPINT2 SPMIP2 SPMIP7 SPON2 SPR SPRED2 SPRY4 SPRYD3 SPSB2 SPTBN5 SQSTM1 SRGAP2C SRGAP3 SRPK2 SRPX SRPX2 SRRM1 SSTR2 ST13 ST18 ST6GALNAC4 STAG3 STARD13 STAT4 STAT6 STING1 STIP1 STN1 STOML1 STPG4 STX19 SUGT1 SULT1A1 SULT1A2 SULT4A1 SUMF2 SUSD5 SVEP1 SYCE1 SYCP2 SYN1 SYNE1 SYNGAP1 SYNM SYNPO2L SYT11 SYT12 SYT14 SYT2 SYTL4 TAF15 TAF4B TANGO6 TAP1 TARBP1 TARDBP TBC1D3L TBKBP1 TCAP TCEAL1 TCEAL9 TCERG1L TCF24 TCF7 TCP1 TDRD6 TEC TEDC1 TEFM TEKT1 TEKT5 TENM4 TES TEX15 TFCP2 THNSL1 THRA TIAL1 TIGD5 TIMM23B TIPE3 TLCD3B TLE3 TMC5 TMC7 TMCC1 TMED5 TMEM132D TMEM132E TMEM140 TMEM143 TMEM163 TMEM17 TMEM171 TMEM176A TMEM178A TMEM203 TMEM231 TMEM25 TMEM266 TMEM278 TMEM54 TMEM81 TMEM86B TMIE TMPRSS9 TMTC2 TNFRSF12A TNFRSF14 TNFSF13B TNRC6A TOM1L1 TOP6BL TOX TOX3 TP53I11 TP53I3 TP53TG5 TPD52L1 TPH1 TPM3 TPPP TPR TPTE TRAM1L1 TRIM73 TRIM9 TRIP4 TRMO TRMT9B TSBP1 TSC22D3 TSHZ3 TSPAN18 TSPYL1 TSSK3 TTC12 TTC8 TTF1 TTLL6 TUBA1C TUBGCP5 TVP23A TVP23B TWIST2 TXNDC11 TXNIP TYW1 UBA52 UBA7 UBE2D1 UBE2QL1 UBL3 UBQLN4 UBTF UCP3 UNC13B USF2 USHBP1 USP21 USP40 USP50 USPL1 UTP23 VARS2 VEZT VIM VMP1 VPS37D VPS9D1 VSIR VSTM2L VWA3A VWA3B VWA5B2 VWC2L VWCE WBP2NL WDR31 WDR64 WDR88 WDR93 WDR97 WFIKKN1 WHRN WIF1 WIPF3 WNT2 WNT4 WSB1 WWP1 WWTR1 XAB2 XG XKRX XPO1 XYLB YBEY YWHAG ZBTB21 ZBTB33 ZBTB40 ZBTB45 ZC2HC1C ZC3H11B ZC3H12D ZCCHC12 ZCCHC18 ZDHHC19 ZFAND4 ZFHX2 ZFP14 ZFP37 ZFP69B ZFR2 ZKSCAN3 ZMAT4 ZNF135 ZNF140 ZNF18 ZNF185 ZNF215 ZNF217 ZNF232 ZNF233 ZNF256 ZNF329 ZNF366 ZNF385A ZNF396 ZNF439 ZNF449 ZNF471 ZNF483 ZNF488 ZNF516 ZNF518B ZNF519 ZNF530 ZNF541 ZNF554 ZNF562 ZNF563 ZNF596 ZNF608 ZNF638 ZNF649 ZNF684 ZNF691 ZNF696 ZNF706 ZNF707 ZNF749 ZNF763 ZNF77 ZNF771 ZNF776 ZNF821 ZNF90 ZP3 ZPBP ZSCAN1 ZSCAN12 ZYX
